Paper: PMC10138146
Gene lists read by software from the paper's tables and supplementary files (Rummagene). Names were converted to human gene symbols, whatever the organism studied; row order is not kept.

Column: genes-14-00841.nxml--Gene_ID
Caption: to metabolism, glycolysis and response to hypoxia would be highly represented among this group. **Table 1**  Top ten genes upregulated by hypoxia in T98G cells by lowest Bonferroni corrected p-valueCA9ENO2NDRG1PPFIA4TGFBIHILPDAFER1L4EGLN3PGK1PFKFB4
Genes (9): HILPDA EGLN3 PPFIA4 ENO2 CA9 NDRG1 PGK1 TGFBI PFKFB4
